Gene lists read by software from the paper's tables and supplementary files (Rummagene). Names were converted to human gene symbols, whatever the organism studied; row order is not kept.

Genes (68): CCND1, TP53, GNA11, FLT3, NF1, CD274, KIT, AR, GNAS, CHEK2, ATM, FOXL2, HRAS, EGFR, IDH2, CDK4, MET, FGFR2, MDM2, MYCN, MAP2K1, PIK3CA, TERT, RET, PDGFRA, BTK, EZH2, PTPN11, PDGFRB, ESR1, BRCA2, KRAS, MPL, RB1, FGFR3, STK11, RAF1, CDK6, NPM1, DDR2, VEGFA, MYD88, ALK, CDK12, BRAF, MTOR, ARAF, JAK3, NRAS, ROS1, CTNNB1, SMO, GNAQ, FGFR1, BRCA1, ABL1, AKT1, PTEN, CDH1, CDKN2A, IDH1, ERBB2, CRKL, PALB2, APC, MAP2K2, MYC, JAK2
Column: 41467_2022_35245_MOESM4_ESM.xlsx-Supplementary_Data_2-Supplementary_Data_2_Commonly_targeted_genes_for_tissue_and_liquid_biopsy_assays
Caption: TBx (n = 29,704) and LBx (n = 3339) CGP (Fig. 2, Supplementary Data **1**)  Supplementary Data 1-18

Genes (70): GNAQ, BRAF, PALB2, RET, MDM2, ABL1, CDK4, CD274, MYC, ROS1, MPL, ERRFI1, IDH2, NPM1, ARAF, CTNNB1, AKT1, APC, MYD88, KIT, DDR2, GNAS, AR, FGFR1, ATM, MAP2K2, PDGFRA, SMO, MYCN, CRKL, CCND1, FGFR2, NF1, STK11, PDCD1LG2, VEGFA, BRCA2, FLT3, PTEN, CDKN2A, RB1, CDK12, BRCA1, PIK3CA, ESR1, TERT, CHEK2, CDH1, ERBB2, EGFR, MTOR, RAF1, FGFR3, JAK3, CDK6, PTPN11, GNA11, FOXL2, NRAS, MAP2K1, BTK, MET, ALK, IDH1, TP53, JAK2, PDGFRB, HRAS, EZH2, KRAS
Column: 41467_2022_35245_MOESM4_ESM.xlsx-Supplementary_Data_3-Supplementary_Data_3_Prevalence_of_short_variants_in_genes_for_samples_profiled_on_each_biopsy_platform; 41467_2022_35245_MOESM4_ESM.xlsx-Supplementary_Data_5-Unnamed_1
Caption: TBx (n = 29,704) and LBx (n = 3339) CGP (Fig. 2, Supplementary Data **1**)  Supplementary Data 1-18

Genes (18): KRAS, CDKN2A, RB1, NF1, EGFR, PTEN, PIK3CA, AKT1, FGFR2, BRAF, ERBB2, TP53, TERT, BRCA1, CDH1, BRCA2, HRAS, ESR1
Column: 41467_2022_35245_MOESM4_ESM.xlsx-Supplementary_Data_6-Supplementary_Data_6_Patterns_of_co-occurrence_and_mutual_exclusivity_between_gene_alterations_for_each_biopsy_platform; 41467_2022_35245_MOESM4_ESM.xlsx-Supplementary_Data_6-Unnamed_1; 41467_2022_35245_MOESM4_ESM.xlsx-Supplementary_Data_6-Unnamed_10; 41467_2022_35245_MOESM4_ESM.xlsx-Supplementary_Data_6-Unnamed_11
Caption: TBx (n = 29,704) and LBx (n = 3339) CGP (Fig. 2, Supplementary Data **1**)  Supplementary Data 1-18

Genes (323): ROS1, FGF12, MYCN, ATM, AURKA, HSD3B1, ATRX, LTK, FGF14, CDH1, KDM6A, EZR, EP300, MDM4, JUN, CTCF, FGF3, IKZF1, TGFBR2, SYK, NBN, AKT2, MAP2K1, NF1, TYRO3, IRF4, FANCC, CDKN2B, SOX9, RAD21, DOT1L, MKNK1, LYN, ASXL1, HGF, RAD51D, ERCC4, NOTCH2, PPARG, DNMT3A, GNA13, CCND2, SRC, AKT1, VEGFA, FANCA, NKX2-1, MED12, EPHB1, QKI, MRE11, MPL, ETV4, FGFR4, PTPN11, CCND1, MUTYH, PPP2R2A, PDGFRB, PDK1, KDR, CDKN2A, ERG, ALK, FGF4, ERRFI1, PIK3R1, PRKN, PRDM1, H3-3A, CD74, FGF10, SUFU, FLT1, NOTCH3, ETV6, PTPRO, CD79B, CRKL, JAK1, FANCG, CARD11, ERBB4, FGFR3, PDGFRA, KIT, NOTCH1, CDK4, FLT3, MSH3, GSK3B, RPTOR, RSPO2, CHEK1, TSC2, CYP17A1, CHEK2, BRCA1, EPHB4, GNAS, ZNF217, SDHA, MST1R, AKT3, CCNE1, ALOX12B, NRAS, PTEN, KRAS, CTNNB1, RAF1, TMPRSS2, NSD3, MAP2K4, ID3, KDM5A, DIS3, MSH2, NTRK1, FGF23, PARP3, TP53, CSF1R, KEAP1, PIK3C2G, RET, BAP1, PIK3CA, JAK3, BRIP1, MTOR, XRCC2, CALR, BCORL1, PDCD1LG2, EZH2, BCL6, CEBPA, FAS, PMS2, GID4, MERTK, CD79A, CDKN2C, MDM2, DDR1, CDK6, PIM1, APC, GATA3, CCND3, RAD54L, CD70, POLD1, EGFR, GATA4, INPP4B, FBXW7, U2AF1, CSF3R, SOCS1, KLHL6, IDH1, FH, NUTM1, CASP8, DAXX, PIK3CB, MCL1, CBFB, VHL, SNCAIP, FGF6, KMT2A, NFKBIA, TERT, XPO1, AXIN1, RARA, MET, PRKAR1A, NT5C2, RAC1, BCL2L1, RB1, P2RY8, PARP2, CD274, STAT3, KDM5C, SGK1, SPEN, STAG2, FLCN, BCL2, FGFR2, RAD51B, ERBB2, PAX5, SPOP, IGF1R, KMT2D, BCL2L2, EPHA3, BCR, MSH6, MEN1, IKBKE, CDK8, SDHD, PIK3C2B, BTG2, FUBP1, GNA11, AMER1, PDCD1, AURKB, GNAQ, EED, FGF19, ATR, SMAD2, BRD4, BTG1, KEL, HNF1A, PALB2, BRCA2, IRF2, MTAP, SMARCB1, AXL, BARD1, ETV5, IRS2, SMARCA4, SETD2, REL, BCOR, MAPK1, HDAC1, TBX3, NPM1, MEF2B, ABL1, TENT5C, TNFRSF14, ARID1A, RAD51C, CDC73, HRAS, AR, RAD52, MAP2K2, IDH2, NSD2, CXCR4, SOX2, MYD88, CREBBP, PBRM1, SDC4, TEK, SLC34A2, MYC, FOXL2, CTNNA1, RAD51, NF2, SDHC, CD22, ESR1, SF3B1, PPP2R1A, RBM10, ARFRP1, NFE2L2, GRM3, MAP3K13, SDHB, EMSY, MITF, RNF43, STK11, POLE, BTK, SMAD4, MLH1, DDR2, CUL4A, NTRK3, CBL, BRAF, TIPARP, SMO, CDK12, ACVR1B, MYCL, GATA6, CIC, RICTOR, WT1, FANCL, PRKCI, ERBB3, MYB, JAK2, EWSR1, TNFAIP3, ZNF703, GABRA6, FGFR1, CDKN1B, NTRK2, CDKN1A, MAP3K1, CUL3, MAF, ARAF, PTCH1, PARP1, TET2, TSC1
Column: 41467_2022_35245_MOESM4_ESM.xlsx-Supplementary_Data_7-Supplementary_Data_7_Prevalence_of_gene_alterations_in_samples_profiled_on_the_recently_approved_FoundationOne_Liquid_CDx_assay; 41467_2022_35245_MOESM4_ESM.xlsx-Supplementary_Data_7-Unnamed_5
Caption: TBx (n = 29,704) and LBx (n = 3339) CGP (Fig. 2, Supplementary Data **1**)  Supplementary Data 1-18

Genes (52): AKT1, KRAS, PTPN11, ERRFI1, CRKL, AR, MYD88, JAK3, RAF1, CDH1, CTNNB1, PALB2, KIT, EZH2, CDK4, CDKN2A, BRCA2, MPL, FGFR1, PIK3CA, ERBB2, FGFR3, TERT, JAK2, HRAS, PDGFRB, ALK, ABL1, EGFR, CHEK2, RET, MTOR, NF1, PTEN, STK11, BRCA1, CCND1, MYCN, SMO, FGFR2, ESR1, ATM, NRAS, CDK12, IDH1, TP53, CDK6, BRAF, RB1, APC, MET, IDH2
Column: 41467_2022_35245_MOESM4_ESM.xlsx-Supplementary_Data_9-Supplementary_Data_9_Percent_positive_agreement_PPA_for_liquid_biopsies_based_on_different_factors
Caption: TBx (n = 29,704) and LBx (n = 3339) CGP (Fig. 2, Supplementary Data **1**)  Supplementary Data 1-18

Genes (63): ESR1, ARAF, HRAS, FGFR2, CDK4, NF1, ERRFI1, MTOR, TP53, VEGFA, MET, RB1, EGFR, MPL, SMO, MYCN, DDR2, PDGFRB, JAK2, CRKL, CD274, ALK, CHEK2, PIK3CA, RAF1, BRCA1, ATM, PALB2, AR, STK11, IDH1, CDK6, MDM2, MAP2K2, BRCA2, KRAS, CDKN2A, IDH2, PTPN11, BRAF, RET, KIT, CCND1, MYC, MYD88, CTNNB1, MAP2K1, CDH1, APC, TERT, FLT3, ABL1, JAK3, FGFR3, PDGFRA, AKT1, CDK12, FGFR1, EZH2, NRAS, ERBB2, PTEN, PDCD1LG2
Column: 41467_2022_35245_MOESM4_ESM.xlsx-Supplementary_Data_10-Supplementary_Data_10_Patterns_of_acquired_alterations_in_patient-matched_liquid_biopsies_with_prior_tissue_biopsy_profiling
Caption: TBx (n = 29,704) and LBx (n = 3339) CGP (Fig. 2, Supplementary Data **1**)  Supplementary Data 1-18

Genes (56): BRCA1, TERT, ERRFI1, FGFR2, AR, NPM1, BRCA2, PIK3CA, GNAS, CTNNB1, PDCD1LG2, NRAS, RAF1, PTPN11, FLT3, FGFR1, ATM, KRAS, PDGFRB, MPL, ERBB2, ESR1, JAK3, JAK2, PDGFRA, PALB2, ARAF, EZH2, IDH2, AKT1, FGFR3, CHEK2, EGFR, SMO, NF1, CDKN2A, STK11, GNAQ, ROS1, PTEN, ALK, BRAF, KIT, MAP2K2, HRAS, APC, RB1, CDH1, TP53, DDR2, MTOR, CDK12, ABL1, RET, MYD88, MET
Column: 41467_2022_35245_MOESM4_ESM.xlsx-Supplementary_Data_15-Supplementary_Data_15_Patterns_of_gene_alterations_in_patients_with_longitudinal_tissue_biopsies
Caption: TBx (n = 29,704) and LBx (n = 3339) CGP (Fig. 2, Supplementary Data **1**)  Supplementary Data 1-18

Genes (25): SMAD4, ATM, ESR1, ARID1A, CHEK2, PIK3CA, MTOR, PTPRD, CDH1, TP53, DAXX, CDK12, CDKN2A, PTEN, ERBB2, APC, KRAS, EGFR, EP300, NF1, RB1, BRCA2, FGFR2, GNAS, BRCA1
Column: 41467_2022_35245_MOESM4_ESM.xlsx-Supplementary_Data_17-Unnamed_4
Caption: TBx (n = 29,704) and LBx (n = 3339) CGP (Fig. 2, Supplementary Data **1**)  Supplementary Data 1-18

Genes (23): ATRX, CHEK2, CDKN2A, KRAS, ATM, CDK12, DAXX, PIK3CA, NF1, CREBBP, TP53, GATA3, BRCA2, EGFR, ESR1, SMAD4, PTEN, GNAS, PTPRD, ARID1A, FGFR2, RB1, CDH1
Column: 41467_2022_35245_MOESM4_ESM.xlsx-Supplementary_Data_17-Unnamed_8
Caption: TBx (n = 29,704) and LBx (n = 3339) CGP (Fig. 2, Supplementary Data **1**)  Supplementary Data 1-18

Genes (19): BRCA1, PTEN, ESR1, TP53, NF1, CHEK2, TBX3, PIK3CA, STK11, FANCA, CDKN2A, KRAS, FGFR2, FGFR1, ERBB2, GNAS, CASP8, RB1, CBFB
Column: 41467_2022_35245_MOESM4_ESM.xlsx-Supplementary_Data_17-Unnamed_12
Caption: TBx (n = 29,704) and LBx (n = 3339) CGP (Fig. 2, Supplementary Data **1**)  Supplementary Data 1-18

Genes (6): FGFR2, KRAS, ESR1, ERBB2, TBX3, CHEK2
Column: 41467_2022_35245_MOESM4_ESM.xlsx-Supplementary_Data_17-Unnamed_16
Caption: TBx (n = 29,704) and LBx (n = 3339) CGP (Fig. 2, Supplementary Data **1**)  Supplementary Data 1-18

Genes (6): BRCA2, CDKN2A, FGFR2, ESR1, TP53, BRCA1
Column: 41467_2022_35245_MOESM4_ESM.xlsx-Supplementary_Data_17-Unnamed_20
Caption: TBx (n = 29,704) and LBx (n = 3339) CGP (Fig. 2, Supplementary Data **1**)  Supplementary Data 1-18

Genes (48): MET, CDK12, MYCN, NF1, KIT, FGFR3, EZH2, PTEN, APC, AR, CTNNB1, MAP2K1, PIK3CA, AKT1, RB1, JAK3, IDH1, HRAS, EGFR, RET, TP53, ABL1, BRCA1, JAK2, FGFR1, PDGFRA, ROS1, TERT, ERBB2, GNAS, CDH1, FLT3, RAF1, NRAS, ESR1, STK11, KRAS, CHEK2, PDGFRB, BRAF, FGFR2, CCND1, MTOR, ATM, ALK, CDKN2A, PALB2, BRCA2
Column: 41467_2022_35245_MOESM4_ESM.xlsx-Supplementary_Data_18-Supplementary_Data_18_Patterns_of_gene_alterations_for_any_samples_pre-_and_post-intervening_therapy_in_the_clinico-genomic_database
Caption: TBx (n = 29,704) and LBx (n = 3339) CGP (Fig. 2, Supplementary Data **1**)  Supplementary Data 1-18

Genes (26): FLT3, NF1, FGFR2, PIK3CA, STK11, CDH1, KRAS, JAK2, PALB2, CTNNB1, PTEN, RB1, APC, TP53, EGFR, ERBB2, ABL1, TERT, CDK12, AKT1, CHEK2, GNAS, ALK, CDKN2A, ATM, ESR1
Column: 41467_2022_35245_MOESM4_ESM.xlsx-Supplementary_Data_18-Unnamed_11
Caption: TBx (n = 29,704) and LBx (n = 3339) CGP (Fig. 2, Supplementary Data **1**)  Supplementary Data 1-18

Genes (34): FLT3, ROS1, MAP2K1, ARAF, FGFR1, CHEK2, PTEN, ESR1, CDK4, ABL1, MTOR, CDK12, KRAS, ATM, BRCA2, GNAS, BRCA1, EGFR, CDKN2A, NF1, ERBB2, PIK3CA, CDH1, AKT1, RET, RB1, SMO, CTNNB1, JAK2, TERT, TP53, PALB2, APC, AR
Column: 41467_2022_35245_MOESM4_ESM.xlsx-Supplementary_Data_18-Unnamed_22
Caption: TBx (n = 29,704) and LBx (n = 3339) CGP (Fig. 2, Supplementary Data **1**)  Supplementary Data 1-18

Genes (18): CDK12, TERT, PIK3CA, TP53, MAP2K1, CDH1, JAK2, ABL1, ATM, ESR1, ERBB2, BRCA1, FLT3, NF1, CHEK2, PTEN, BRCA2, RB1
Column: 41467_2022_35245_MOESM4_ESM.xlsx-Supplementary_Data_18-Unnamed_33
Caption: TBx (n = 29,704) and LBx (n = 3339) CGP (Fig. 2, Supplementary Data **1**)  Supplementary Data 1-18

Paper: PMC9723105
